Gene lists read by software from the paper's tables and supplementary files (Rummagene). Names were converted to human gene symbols, whatever the organism studied; row order is not kept.

Genes (14): MSRA, SOX7, MTMR9, FDFT1, GATA4, SLC35G5, RP1L1, BLK, NEIL2, TNKS, CTSB, USP17L2, PPP1R3B, SDS
Column: pnas.2636951123.sapp.pdf-2-Unnamed_1

Paper: PMC13751631
